Gene lists read by software from the paper's tables and supplementary files (Rummagene). Names were converted to human gene symbols, whatever the organism studied; row order is not kept.

Genes (22): MYOF, ALMS1, OSBPL3, SIPA1L3, CECR2, DIAPH2, PRKG1, LRRN2, CCDC91, EIF1, ELOA, ARHGAP10, STMN2, EFHC2, PAX7, TACC2, PLEKHM3, PRKN, PHLDB2, ZFYVE26, APPL1, NPAS3
Column: 1471-2164-14-505.nxml--Gene_symbol
Caption: number of unique samples greater than 10%, with the top hits being MYOF (19.1%), CECR**2**  Mutation frequencies of candidate cancer genes (COSMIC database)STMN2EIF1LRRN2PAX7PRKG1ARHGAP10PARK2OSBPL3APPL1TCEB3CCDC91EFHC2TACC2NPAS3CERS3/LASS3SIPA1L3DIAPH2PLEKHM3PHLDB2ALMS1ZFYVE26CECR2MYOFLOC339166

Genes (22): DIAPH2, CERS3, OSBPL3, PRKN, ZFYVE26, PAX7, PHLDB2, PLEKHM3, STMN2, ELF1, NPAS3, LRRN2, ALMS1, TACC2, APPL1, SIPA1L3, EFHC2, ARHGAP10, CCDC91, ELOA, PRKG1, CECR2
Column: 1471-2164-14-505-S9.xlsx-Sheet1-Additional_File_9_No_of_oligodendrogioma_samples_in_REMBRANDT_database_where_a_given_candidate_gene_is_up_down_regulated_by_at_least_2_fold
Caption: by Fine et. al. [138], and is publicly available through the NCBI GEO database [13**9**]  Additional file 9Number of oligodendrogioma samples in REMBRANDT database where a given candidate gene is up or down regulated by at least 2 fold. This table lists candidate genes identified through Optical Mapping (column A), and the number of oligodendroglioma samples in the REMBRANDT database where that gene is up or down regulated by at least two fold (column B)  Click here for file

Paper: PMC3727977
